Gene lists read by software from the paper's tables and supplementary files (Rummagene). Names were converted to human gene symbols, whatever the organism studied; row order is not kept.

Genes (12): CPB1 ERFE GABRD HR IZUMO2 MMP1 MS4A1 NXPH4 OSR1 PCOLCE2 RNF112 TNNT2
Column: oncotarget-08-85463.nxml--Symbol
Caption: of 1786 DERs were preliminarily screened by both the algorithms with the threshold of |log**2**  The RNA in the multi-RNA-based classifier significantly associated with survival of CRC patients in training setHRProtective RNAsMMP1MS4A1IZUMO2GIFRisky RNAsFAM132BCPB1NXPH4OSR1PCOLCE2RNF112TNNT2GABRDMIR27AHOTAIR

Paper: PMC5689623
